Source: Rummagene, which extracts columns of genes from supplementary tables. Genes are given as human symbols even where the study used another organism, and not in the table's order.

Genes (15): CCL5, CD52, CD163, C1QB, CCR2, CD48, RNASE6, CTSS, LY86, CD2, CD1C, C1QA, IRF8, CD53, IL10RA
Column: fphar-13-932205.nxml--Gene_symbol
Caption: Venn diagram (Figure 4A). A detailed description of the hub genes is provided in **Table 2**  Detailed information of hub genesIL10RAIRF8LY86C1QAC1QBCD53CD1CCTSSCCR2CD163CCL5CD48RNASE6CD52CD2

Paper: PMC9428563
